Paper: PMC3108615
Gene lists read by software from the paper's tables and supplementary files (Rummagene). Names were converted to human gene symbols, whatever the organism studied; row order is not kept.

Column: pone.0020413.s008.xls-positive_selection_genes-Unnamed_2
Caption: were found to be located within RIDGEs whereas only one was within an anti-RIDGE (**Table S5**)  Genomic locations of genes subject to positive selection and their overlap with RIDGEs/ anti-RIDGEs. (XLS)  Click here for additional data file
Genes (54): ALMS1, CAGE1, CBX7, CCDC121, CD34, CTBS, DRAP1, DRC8, EIF3E, ENC1, EVI2A, FABP6, FCER1A, FZD8, GKN1, GLIPR1L1, GPAA1, H1-2, IFNAR2, IFNG, IL15, IL23R, IL24, IL6, KIRREL1, LDLRAD2, LEAP2, LIPE, LRRK2, LUZP2, LYL1, MLKL, NKAIN3, NXNL2, PALD1, PDPN, PLA2G10, PNPLA4, RAB24, RAMP1, RCOR3, SERINC4, SNRPD1, SNRPD2, SS18, TAS2R3, TMEM116, TMEM139, TMEM156, TREM1, TREML1, TXNDC17, UBXN8, ZNF771
